Paper: PMC2828517
Gene lists read by software from the paper's tables and supplementary files (Rummagene). Names were converted to human gene symbols, whatever the organism studied; row order is not kept.

Column: v1.xml-Table_1-Symbol
Genes (5): BAD, BAK1, BAX, BCL2, BOK
